Paper: PMC11259761
Source: Rummagene, which extracts columns of genes from supplementary tables. Genes are given as human symbols even where the study used another organism, and not in the table's order.

Column: mmc1.docx-1-Genes
Genes (8): BGLAP, BMP2, COL1A1, GAPDH, KDR, NOS3, RUNX2, VEGFA
